Source: Rummagene, which extracts columns of genes from supplementary tables. Genes are given as human symbols even where the study used another organism, and not in the table's order.

Genes (360): A2M ABCA3 ABHD14B ACADM ACOXL ACP1 ACSS1 ACTB ACTN1 ACTR3 ADAMTS2 ADCY9 ADGRF4 ADGRF5 AFF3 AGPAT4 AK1 ALOX15B AMIGO1 ANGPTL2 ANKRD6 ANTXR1 APLP2 APOH APOL1 AQP1 ARHGAP6 ARHGEF40 ASAP1 ATP13A3 ATP13A4 ATP1B1 ATP2C2 AXIN2 B3GNT5 B3GNT8 BDKRB1 BICC1 BLM BLVRA BMAL2 BOK BYSL C16orf89 C1QTNF1 C1orf116 C1orf210 C3orf18 C5AR1 CALCOCO2 CALD1 CALHM5 CAMK1D CAMK2D CAT CBLC CCND3 CCNE1 CD248 CD99 CDK5R1 CDKL1 CDKL2 CDKN1A CEACAM8 CEBPA CENPW CFAP221 CFAP410 CFD CHAF1A CHSY1 CLIC4 CLIP2 CLMP CMTM3 COL4A2 COL5A1 COL6A1 COL6A2 COL6A3 COL7A1 COLEC12 COPZ2 CORO1C COX11 CPB2 CRB3 CRY2 CRYM CTSH CYB5R1 CYP2U1 CYP4B1 DAPK2 DDX52 DELE1 DENND1A DKK3 DNAJC4 DPP4 DSE DUS4L DYNLL1 E2F7 EEPD1 EGLN3 EIF4EBP1 ELL ELN ELOVL6 EMILIN2 ENG EPDR1 EPHX1 EPOR EPS8L2 ERBB2 ERCC6 F11 F5 FAM117B FAM124A FAM149A FAM184A FAT4 FBP1 FBXW4 FCHSD2 FHL1 FN1 FOLR1 FPR1 FRMD6 FXYD1 FZD5 GAL3ST4 GALNT11 GAPDH GJA1 GJB3 GMNN GNB4 GPD1L GPR176 GPR19 GPR4 GTPBP4 GUCY1A1 H2AZ1 HAS3 HAVCR2 HEPH HIBCH HLF HOPX HOXD1 HSD17B6 HSPD1 ICAM4 IL1R2 IL6R IMPA2 IQSEC1 ISLR ITGA5 ITGA8 KANK1 KANK2 KGD4 KLF15 KLHDC8B KPNA4 KRT6B LAMB1 LAMB2 LAPTM4B LAYN LDAF1 LGALS1 LILRB1 LILRB3 LMNB2 LOXL3 LRBA LTBP4 MAGEL2 MAN1C1 MAP3K3 MARCKS MB21D2 MCM6 MEF2C MEGF11 METRNL MFAP2 MFAP4 MGRN1 MID2 MLLT11 MMP12 MMP24 MN1 MR1 MRPL13 MRPL35 MRPL42 MRPS35 MS4A15 MT1X MT2A MTHFD2 MYBL2 MYO9A NAB1 NAPSA NDC80 NHSL3 NID2 NINJ2 NIPAL3 NMD3 NR3C2 NRP2 NUDCD1 NUDT15 OLFML2B OSR1 P3H3 PAICS PCOLCE PDCD11 PDGFB PDLIM7 PDS5A PDZD2 PEBP4 PGR PI3 PIF1 PIK3R1 PKNOX2 PKP2 PLCL2 PLD1 PLOD2 PLXNA2 PMAIP1 POLR2H POU6F1 PPCS PPFIBP2 PPIL1 PRELID3B PRELP PRR11 PRRX1 PRSS12 PTGIS PTHLH PTPRC PTRHD1 PXDN RAB3B RAB3IP RAB40B RAD51AP1 RBMS3 RBP1 RCN3 RGL1 RGN RGS10 RIPK2 RPAIN RPS6KA1 RTL8C SACK1D SALL2 SCN2B SCTR SEH1L SELENBP1 SELENOI SELENON SELENOW SEMA3C SGCA SH3GL1 SHCBP1 SHE SIGLEC9 SKAP2 SLC22A23 SLC25A23 SLC2A1 SLC37A4 SLC39A14 SLC41A1 SLC41A2 SLC7A11 SLCO4A1 SMOX SMPDL3B SNAI2 SNX30 SOCS7 SOX13 SPAG9 SPOP SRPK1 ST3GAL5 STAB1 STC1 STMN1 STXBP1 SUSD2 SYNDIG1 TACC2 TBX2 TDP1 TDRD10 TEAD4 TEDC1 TEF TESMIN TFAM TGFB3 THNSL1 THY1 TMEM108 TMEM109 TMEM192 TMEM41B TMPRSS2 TMSB10 TPX2 TRIP10 TRIP13 TRPS1 TSHZ3 TTC39A TUBB3 TUBB6 TWF2 TXNDC9 UBE2C UBTD1 UHRF1 UNG URB2 USP13 WDR12 YME1L1 ZBED3 ZBTB42 ZCCHC10 ZDHHC16 ZNF385B ZUP1
Column: Table2.XLSX-Sheet1-Table_S2_Univariate_Cox_analysis_based_on_the_meta-GEO_cohort
Caption: Click here for additional data file

Paper: PMC9441483
